Gene lists read by software from the paper's tables and supplementary files (Rummagene). Names were converted to human gene symbols, whatever the organism studied; row order is not kept.

Genes (6): ATP13A2 CSNK1G3 SYVN1 USP10 PDE9A PLK2
Column: v1.xml-Table_1-Human_orthologue

Paper: PMC2683786
